Paper: PMC7393493
Gene lists read by software from the paper's tables and supplementary files (Rummagene). Names were converted to human gene symbols, whatever the organism studied; row order is not kept.

Column: 41419_2020_2801_MOESM2_ESM.docx-0-Gene_symbol
Caption: Considering that miR-1**2**  Table S2
Genes (395): ABLIM1, ACAP3, ACTL6B, ACVR2B, ADA2, ADGRL2, ADORA3, AMOT, ANGPT4, ANK3, ANKIB1, ANKLE1, ANTXR1, AP4B1, APOLD1, AQP2, AQP4, ARHGAP29, ARHGEF19, ARHGEF9, ARL17A, ASCC1, ATOH7, B3GLCT, BAAT, BCAT1, BRD8, C10orf67, C16orf89, C1orf74, CAPN5, CBL, CCDC149, CCDC186, CCPG1, CD160, CD200R1, CD300E, CDC50B, CDHR1, CDIP1, CDK12, CDKL5, CEACAM19, CELF2, CENPO, CEP120, CERS3, CHCHD3, CHURC1, CLDN19, CLEC4F, CLNS1A, CNDP1, CNGA3, CNGB3, CNNM3, COL11A2, COPB1, COQ4, CPA6, CPNE1, CREB1, CREB5, CRNN, CRYBG1, CTXN2, CUL3, CXCL6, CYTH2, DCLK1, DCTN4, DCUN1D4, DDX3Y, DERL2, DES, DGKK, DHRS12, DLEC1, DLG5, DLX1, DMRT2, DNAAF3, DNAJB14, DOCK1, DPF3, DRP2, DVL3, DYRK1A, E2F8, EIF4E1B, ENSA, EPM2A, EPSTI1, ERC2, ERH, ESYT1, EXOC2, EYA4, FADS1, FAM217B, FAM222A, FAM78B, FBXL7, FCRL5, FGB, FGF1, FHIP2A, FIGN, FKBP5, FMN1, FMNL3, FNDC3B, FNIP1, FUNDC2, FUT9, FYCO1, FZD4, G6PC3, GABARAPL2, GALNT2, GCNT4, GIT2, GJB5, GLUD1, GMFG, GPM6B, GRIN2A, GSTM5, GXYLT1, H2BC12, H3-3B, HBP1, HECA, HECTD4, HGS, HGSNAT, HIP1R, HNRNPU, HOXC10, HOXD13, HPSE, HTRA3, HVCN1, IGF2R, IGFALS, IL1RAP, INAVA, INSL3, INSR, IPO11, IPO5, ITGAV, ITK, ITSN1, IYD, KCMF1, KCNB1, KCNE3, KCNMA1, KIAA1549, KIAA1549L, KITLG, KLF3, KLHL14, KLHL15, KLHL4, KLHL7, KLK7, KMT2A, KMT5B, KPNA1, KRIT1, KRT72, KRT73, KRT76, KRTAP8-1, LBP, LCA5, LCE3D, LGSN, LILRA1, LMLN, LMNB1, LPIN2, LSAMP, LUZP1, MADD, MANBA, MAP3K13, MAP7D3, MAPK1, MB21D2, MDH1B, MED11, MED20, METAP1, MGAT4A, MINDY2, MNT, MOCS2, MS4A6A, MS4A6E, MSI2, MSL1, MYBPHL, MYO1D, NAA50, NEBL, NEUROD4, NFATC2, NFIB, NFYB, NID1, NIPA2, NME9, NOS1, NOVA1, NPHS2, NPL, NRP1, NSD1, NSD2, NSF, NUFIP2, OGFOD1, OGFRL1, PABIR3, PANK1, PAPOLA, PCDHA9, PCMT1, PDK2, PDK3, PFKFB1, PFKFB2, PHF6, PITPNM3, PKD1, PKD2L2, PLAT, PLCXD3, PMEPA1, PML, PPFIBP1, PPP1R9B, PPP3R2, PRC1, PRICKLE2, PRKAG3, PRRX1, PRSS16, PSEN1, PSME4, PTGR3, PTK2, QTMAN, RAB2A, RANBP10, RASD2, RBBP7, RBM41, REDIC1, RER1, RHOBTB3, RHOQ, RIMS4, RNASE2, RNASE3, RNF215, RPE, RPRD2, RTL5, RUNX1T1, S100A12, S1PR1, SAPCD1, SATB1, SCP2, SEMA3C, SEMA7A, SEPHS1, SH3PXD2B, SH3RF1, SH3RF2, SHISA7, SIRT6, SKP1, SLA2, SLC17A6, SLC1A2, SLC25A22, SLC29A4, SLC34A1, SLC46A1, SLC9A8, SLCO5A1, SLIT2, SMAD2, SMARCC1, SND1, SNX20, SORCS2, SPATA13, SPATA31F3, SSH2, ST8SIA3, STEAP3, STK16, STX6, SUN1, SV2A, SYNPO2, SYT14, TAOK1, TBC1D7, TEAD3, TECPR2, THRB, THSD7A, TLDC2, TLN2, TMCO1, TMEM175, TMEM185B, TMEM221, TMEM266, TMPRSS11B, TNNC1, TNS1, TNS4, TOP1, TPP1, TRAM2, TRDN, TRIM11, TRIM41, TRIM68, TROAP, TSPAN5, TTC21B, TTC3, TTC5, TUBB2A, UBAP2L, UBE2QL1, UBE2V1, UBE2W, UBXN4, UCHL1, UCK1, UPRT, USP24, USP54, UTP25, VPS36, VPS72, WFIKKN2, WWTR1, XPNPEP3, XPO1, XRCC5, ZBTB41, ZCCHC14, ZDHHC15, ZDHHC6, ZFC3H1, ZHX1, ZMAT4, ZNF107, ZNF117, ZNF138, ZNF154, ZNF208, ZNF230, ZNF257, ZNF276, ZNF343, ZNF384, ZNF418, ZNF430, ZNF449, ZNF471, ZNF493, ZNF589, ZNF629, ZNF652, ZNF664, ZNF676, ZNF716, ZNF728, ZNF730, ZNF736, ZNF75A, ZNF99

Column: 41419_2020_2801_MOESM3_ESM.docx-0-Gene_symbol
Caption: predicted to be targeted by miR-1224-5p using the miRDB database (Supplementary Table 2), and **3**  Table S3
Genes (373): AAGAB, ABCB6, ABCC5, ABHD11, ACAD9, ACADVL, ACAP3, ACTL6A, ADCY3, AGPAT2, AHCTF1, AHDC1, AHR, AK2, ALG3, AMDHD2, AMOTL1, ANKS3, ANXA2R, AP2A2, AP5Z1, APOL2, APP, APRT, ARFRP1, ARHGAP11B, ARMC5, ASPSCR1, ATAD3B, ATL2, ATP6AP2, ATP6V1C1, AXL, B3GALT6, BCL2L11, BCL2L12, BIRC5, BLOC1S3, BRAT1, BTG1, BZW2, C14orf93, C1D, CACFD1, CACYBP, CBX3, CCSAP, CD151, CD276, CD99L2, CDC50A, CDCA5, CDK1, CDK10, CDK11A, CDK5RAP1, CDK5RAP3, CDT1, CEBPZ, CELSR1, CENPN, CEP131, CEP350, CEP95, CHAF1A, CHD3, CHERP, CHPF, CIMAP1B, CLCC1, CNOT3, COMMD4, COPB2, CXCL14, DAPK3, DDI2, DDR1, DDX39A, DDX56, DDX6, DGKZ, DHCR7, DHX58, DIABLO, DNAJB11, DNAJC10, DNAJC13, DNAJC2, DSC3, DSP, EDC4, EDEM3, EFNA1, EFNB1, EFTUD2, EIF2AK2, EIF3B, EIF5A, EML4, ENTREP3, EPHB4, ESRP2, F12, FADD, FAM174C, FAM177A1, FANCI, FASN, FMR1, FRG1, FSCN1, FZD1, GAA, GABRE, GFM1, GLI4, GLOD4, GNL3L, GNPNAT1, GOT2, GRK2, GTF2F2, H1-2, H1-3, H2AC14, H2AC15, H2AC17, H2AC20, H2AC21, H2AC7, H2AX, H2BC13, H2BC17, H2BC3, H2BC9, H3C15, H3C2, H3C8, H4C12, H4C15, H4C2, H4C4, H4C5, H4C6, HEATR1, HELLS, HGS, HMBS, HNRNPL, HOMER3, HOXA6, HSP90B1, IARS2, IFT172, IGF2BP3, IGSF9, INTS1, IQGAP3, IRX2, ITGB4, JMJD7-PLA2G4B, KAT2A, KDM4B, KEAP1, KHSRP, KIAA0586, KRT17, LAD1, LAMB3, LAMTOR2, LCE1D, LRFN4, LTBP4, MAP2K7, MAP3K11, MATR3, MC1R, MECP2, METTL16, MGME1, MICALL2, MKI67, MMP14, MRPL4, MRPS17, MRPS18B, MSTO1, MXD3, MYBBP1A, MYO19, MYO5A, NAB2, NADK, NCAPH2, NCSTN, NDUFV1, NFE2L1, NFKBIL1, NGRN, NMD3, NME3, NMT1, NOL3, NOP14, NOTCH3, NPEPL1, NPLOC4, NPRL3, NSUN5, NUP107, NUP205, NUP42, NVL, OGFOD2, OMA1, OPLAH, P2RX4, P3H4, PA2G4, PABPC1L, PARP10, PAWR, PCYT1A, PDIA3, PDIA5, PDP1, PELP1, PICK1, PKD1, PKM, PKMYT1, PLA2G15, PLAU, PLCH2, PNPT1, POLD1, POLL, POLR2A, POMGNT1, POTED, POTEI, PPFIA1, PPP1R16A, PPP1R9B, PPP2R5D, PPP6R3, PRKCSH, PRMT7, PRPF19, PSMB2, PSMB3, PSMD13, PTMA, PTPN14, PTPRK, PUF60, RAB2B, RAB8A, RABEP2, RABGAP1, RAC3, RAD54L, RAE1, RANBP3, RANGAP1, RARA, RBM12B, RBM14, RECQL4, REXO4, RHBDD2, RHBDD3, RNF126, RNF216, RNF26, RPL39L, RPUSD1, RRBP1, RUNX1, SACK1H, SCAMP3, SCRIB, SDF2L1, SELENOT, SETD4, SFI1, SFN, SHARPIN, SINHCAF, SLC12A9, SLC35E2B, SLC38A10, SLC39A4, SLC3A2, SLC4A11, SLC52A2, SLC6A9, SMARCE1, SMG5, SMPD4, SNAP47, SNAPC4, SNRPB, SPP1, SRP72, SSB, SSTR3, STAT2, STK11, STK11IP, STOML1, SULF2, TAF1, TAF1A, TBL1XR1, TCIRG1, TEDC1, TEP1, TFB2M, TGOLN2, THOC3, TK1, TLCD3B, TLK2, TMEM161A, TMEM200C, TMEM208, TMEM95, TNFRSF25, TNPO2, TNS4, TP53I13, TPP2, TPR, TRAF2, TRIO, TRMT5, TUBB, UBE2C, UBQLN1, UBR2, UGGT1, UHMK1, UQCC3, USF2, USP10, VAMP2, VARS1, VARS2, VASP, VCP, VIRMA, WASHC1, WASHC2C, WASHC4, WDR18, WDR24, WDR53, WNK1, YBX3, YJU2B, YTHDF1, ZBTB2, ZC3H11A, ZC3H3, ZDHHC12, ZFYVE27, ZNF266, ZNF324B, ZNF451, ZNF558, ZNF579, ZNF668
